Source: Rummagene, which extracts columns of genes from supplementary tables. Genes are given as human symbols even where the study used another organism, and not in the table's order.

Genes (479): CD81, RBM14, ARID5A, HOXA4, INPP4B, LAMC2, CELSR3, TDRD6, RAB24, TNFSF10, HMOX2, AMT, CAV1, COL12A1, SPOCK2, TGFBI, GIPR, EMP1, OASL, AHNAK2, INTU, KLF5, LCP1, JAG1, MACF1, DYNLL2, KLF10, EREG, SERTAD3, EPS8, ITGA2, PPFIBP1, CEP55, CHST2, BAP1, SLC25A27, ZWINT, DGKZ, VENTX, SPINK2, H1-2, CDK1, KHSRP, CD36, PROM2, CHST11, DEF8, SNAP25, LYRM1, DKK1, CHFR, MMP14, BRCA2, KCNJ10, S100P, FILIP1L, GBP2, CKLF, POPDC2, SMAD4, CACNA1H, AGR2, BICC1, STXBP1, NLRP1, LY6D, KRAS, CBX8, NOD2, LRSAM1, LIPT1, GALNT16, TPX2, CAPG, SLC45A3, ZNF683, CTSV, GNG7, KRT6A, GLS, HHEX, CSNK1D, ANXA1, SDS, HBEGF, ZNF775, VCAN, GSDMC, B3GNT3, THBS2, CISD1, S100A16, EEF2, TRA2A, AGT, CDC6, KRT17, NCBP2, SIAH2, SAFB, TSC1, IGF2BP3, COL1A2, IL32, ESR2, TNF, DLD, PPP3CA, MAP3K5, CENPT, LOXL2, PM20D1, STX2, TMEM145, SLC43A2, NR0B1, SLC39A8, C6orf15, TERF2, VCL, RFXAP, GPR87, TIRAP, DCBLD2, CHST12, ARHGAP29, GBP5, SLC22A17, DSG3, FBXL17, ZFAND4, CCAR2, REG3A, MET, RBM4B, CXCL9, SLA2, GNA15, IQGAP1, FAM3B, SPRR1B, ALOX5, DPY30, COL5A2, GABARAP, MSN, CCNT1, RASSF4, NR1D1, CA8, GH1, ZNF488, CUX2, SDC3, CHGA, WASF3, SLC2A1, SPP1, HPDL, S100A1, GIMAP7, CD1D, ISL2, GALNT10, AMIGO2, UBE2C, MMP28, SFXN5, SAT2, ICAM3, CA4, HKDC1, ANKRD22, ARHGAP30, RTKN2, CPA1, NCKAP1, CD96, PTPRR, CAPN8, SCN11A, DLL1, ASPNAT, CRY1, MCOLN3, CYSLTR1, LIPH, FRMD6, SRXN1, GSK3B, SPARC, PADI1, FAM78A, PELP1, PSPC1, ADAMTS12, RPTOR, PI3, IL6R, ARNT2, STAT1, CXCL5, AREG, ZBED2, NMUR2, SLC38A5, JMJD6, CA9, PLAU, ERRFI1, TXNL4A, ADH1B, MBOAT2, CNPY2, ACCS, LCN2, SLC38A10, DDIT4, SEMA3C, ASPM, PLAUR, IL18, CAMK1G, ALDH3B1, FBXL8, ULK1, HIPK2, MAP3K14, SDC4, BCAT1, SERPINB5, F11, ABCB6, NCAM1, FEN1, LAD1, KNTC1, RORB, IGF2BP2, S100A14, MCM3AP, CRY2, PGK1, APOL1, COL17A1, SLC40A1, PLAAT4, DPYD, ATG4B, SLC7A14, MAP1LC3A, CMTM6, BUB1, PPFIA3, ERAP2, SLC25A45, IL16, PGM5, PDHA1, TES, PRLR, NDST1, DBP, EIF4G1, MSLN, SP1, ZNF419, IFIT3, PMAIP1, CYP2C18, TRPC7, FGFRL1, EEF2K, SERPINE1, ALOX12, CHMP2B, AURKA, BUB1B, SULF2, TP53, COL3A1, KIF14, VAMP2, ZNF493, GPD2, TNNT1, KCTD13, ACACB, EIF2A, TP73, TSPAN7, TUBE1, ACSL5, CD247, MCM7, ANXA2, SGSM2, TRIM67, OAS1, MT1G, NRP2, FTCD, BRCA1, SLC2A8, STEAP3, BIRC5, CCND2, EPOR, PSMB8, KYNU, ADRB1, BNIP1, GKN1, PHKG1, TYMS, SEMA6C, PTGS2, ANLN, SAT1, POSTN, WFIKKN1, LACTB, MYEOV, CUL1, NLRP2, MTAP, BIK, CXCL11, RRM2, RORA, CSNK1E, HIPK3, NPPA, FYN, COL1A1, ANKZF1, GLS2, RAB39B, HIC1, SCEL, PSPN, TOP2A, JTB, CEL, PI4KB, COL7A1, P2RY8, PERP, ITGA7, ABCB4, GDF11, DENND4B, DLAT, EGF, PGC, B2M, FNDC1, BMAL1, PDX1, CCDC69, TFAP2C, PAK3, SPAG4, ZNF709, RAPGEF1, STYXL1, CDX2, PYHIN1, ZNF831, ALOX15, TUBA1A, PIP5K1C, LIAS, PRKCG, SFRP1, MT1H, GMPS, PTK6, KLK10, TMPRSS3, PLCG1, H3C10, NOG, ARHGAP15, TP63, ENO3, STS, HOXC4, FTSJ3, CRHBP, UPB1, FAM53B, CDA, ARRB2, SPTBN1, DMRT3, IP6K1, CDHR3, LTBP1, CASP4, CRABP2, FN1, TMSB10, POLG2, BHLHE40, SLC4A4, PPBP, ATG4D, ITGB6, ZPLD1, AKR1B10, SACK1A, GNB3, COL6A3, DSG2, CLEC2B, IL22RA1, PPP1R10, FIGNL2, SSX2IP, DPP8, ZNF469, GAD1, TRPV1, OAS2, WIPI2, MT1M, COL2A1, MUC16, IDO1, CD44, ELANE, MZB1, HCLS1, SFTA2, SHC2, LDLRAD1, ERP27, P2RY6, SPOCK1, CADM1, PPP1R15A, FAM3C, ABCA5, SERPINA4, CDKN2A, LDHA, CCNB2, BMAL2, TNFRSF21, FGF17, IL20RB, CITED2, SLC1A4, CA12, GART, PYGL, KRT2, MTHFD1, NT5E, SLC26A11, S100A11, COL11A1, CXCL10, GDF9, TFRC, PAH, FGF10, ITGA3, PGM1, KIF20A, MICAL1, AADAC, TMED2, PPP1CB, UBE2T, GBP1, ITGB3, NUSAP1
Column: 262_2025_4195_MOESM1_ESM.xlsx-Sheet1-SYMBOL

Genes (8): ALX1, SMPD3, MET, DEPTOR, ALDH9A1, ADGRD1, WNT7B, FRMD5
Column: 262_2025_4195_MOESM2_ESM.docx-4-name

Paper: PMC12612327
